Paper: PMC3791675
Source: Rummagene, which extracts columns of genes from supplementary tables. Genes are given as human symbols even where the study used another organism, and not in the table's order.

Column: pgpm-6-099.nxml--Gene
Caption: F-SNP effects and gene expression association P-values of the 24 TagSNPs are presented in **Table 1**  Prediction scores and association with gene expressionIFNGR1IFNGR2IL1BLEPRRPS6KB1TSC2
Genes (6): RPS6KB1, LEPR, IFNGR2, IL1B, TSC2, IFNGR1
